Source: Rummagene, which extracts columns of genes from supplementary tables. Genes are given as human symbols even where the study used another organism, and not in the table's order.

Genes (8): CHGA, CLDN18, FABP2, KRT20, LGR5, MUC1, MUC2, OLFM4
Column: BTM2-8-e10327.nxml--Primer_name
Caption: VILLIN 1LGR5LYZ2CHGAMUC2OLFM4KRT20FABP2MUC1CLDN18

Paper: PMC9842023
